Paper: PMC3539904
Gene lists read by software from the paper's tables and supplementary files (Rummagene). Names were converted to human gene symbols, whatever the organism studied; row order is not kept.

Column: 1477-5956-10-71-S1.docx-0-Official_Symbol
Caption: Using significance of microarray (SAM) analysis, we discovered **1**  Additional file 1Results of cytokine microarray experiment  Click here for file
Genes (147): ADIPOQ AGRP ALCAM ANG ANGPT2 AREG AXL BDNF BMP4 BMP5 BMP6 BMP7 BTC CCL1 CCL11 CCL13 CCL15 CCL16 CCL17 CCL18 CCL19 CCL2 CCL20 CCL22 CCL23 CCL24 CCL26 CCL27 CCL28 CCL3 CCL4 CCL5 CCL7 CCL8 CD14 CD80 CDH5 CNTF CSF1 CSF1R CSF2 CSF3 CX3CL1 CXCL1 CXCL10 CXCL11 CXCL12 CXCL13 CXCL16 CXCL5 CXCL6 CXCL8 CXCL9 EGF ENG ERBB3 FASLG FGF4 FGF6 FGF7 FGF9 FLT3 GDNF HGF ICAM1 ICAM2 ICAM3 IFNG IGF1 IGF1R IGF2 IGFBP1 IGFBP2 IGFBP3 IGFBP4 IL10 IL10RB IL11 IL12B IL13 IL13RA2 IL15 IL16 IL17A IL18RAP IL1A IL1B IL2 IL21R IL2RA IL2RB IL2RG IL3 IL33R IL4 IL5 IL5RA IL6 IL6R IL6ST IL7 INHBA KIT KITLG LEP LEPR LIF LTA MIF MMP1 MMP13 MST1 NGF NGFR NTF3 NTF4 OSM PDGFA PDGFB PDGFRA PDGFRB PGF PLAUR PPBP PRL SELE SELL SIGLEC5 TEK TGFA TGFB1 TGFB2 TGFB3 THPO TIMP4 TNF TNFRSF10C TNFRSF10D TNFRSF11B TNFRSF18 TNFRSF1A TNFRSF1B TNFRSF21 TNFSF14 TNFSF18 TYRO3 XCL1
